Paper: PMC9240433
Source: Rummagene, which extracts columns of genes from supplementary tables. Genes are given as human symbols even where the study used another organism, and not in the table's order.

Column: fvets-09-908862.nxml--Unnamed_1
Caption: to the P-values, the top 15 DEPs of each comparison group were listed in **Table 3**  The top 15 differentially expressed proteins in three comparison groups (D150 vs. D300, D300 vs. D450, and D150 vs. D450)MYBPC2SPOUT1CFAP57GPX7PTBP1LDHBLOC107057318SRIMYBPC1ACTR2NUP62H2AZ2HADHACTSEALLOC107048987FGD6SPIA3DBN1SPIA5apoA-IMARCKSTMSB15BSMPXVAPBGLUD2LOC100857512MIPEPAP4E1GPD2INO80ZNF236MIER2COQ9GMDSMUSTN1
Genes (28): SMPX COQ9 GMDS ACTR2 AP4E1 LDHB CFAP57 TMSB15B H2AZ2 NUP62 GPD2 PTBP1 INO80 VAPB FGD6 MIPEP GLUD2 HADHA SPOUT1 ZNF236 MYBPC2 MUSTN1 DBN1 MYBPC1 SRI MIER2 GPX7 MARCKS

Column: Table_4.XLS-150d_vs_450d-ko_name
Caption: D450 group, and 72 up- and 241 down-regulated proteins in D300 vs. D450 group (**Supplementary Table S4**)  Differentially expressed proteins for three comparison groups of D150 vs. D300, D300 vs. D450 and D150 vs. D450  Click here for additional data file
Genes (17): TMSB4X VTN APOC3 SLC16A3 PRCP APOA1 VPS41 ECHDC1 FGB MARCKS CD93 APOB CNBP FOLR1 EIF4EBP1 SRXN1 CPT1A

Column: Table_6.XLS-34_proteins_screened_based_GO-KO_name
Caption: to the FA or lipid metabolism were screened according to the enriched GO terms (**Supplementary Table S6**)  34 and 37 DEPs screened by results of GO and KEGG enrichmen, respectively  Click here for additional data file
Genes (18): FABP3 DECR1 CPT1A HADH ACOT11 ECHDC1 INPP1 ACACA APOA4 APOC3 ANXA1 HADHA ABHD2 ACADL APOB APOA1 CPT2 ABCC4

Column: Table_6.XLS-37_proteins_screened_base_KEGG-KO_name
Genes (21): CD36 FABP5 ACACA TNNC2 CPT1A APOA1 ACOT7 HADH PHKG1 ECI1 SPHK1 HADHA FABP3 ACADL CPT2 ATP2A1 PECR CASP3 TNNC1 APOC3 ACAA2

Column: Table_6.XLS-57_proteins_screened_combined-KO_name
Genes (30): CPT1A ATP2A1 ABHD2 INPP1 DECR1 APOA1 APOC3 APOA4 HADH SPHK1 ABCC4 ACAA2 CPT2 ACADL CD36 FABP5 APOB TNNC1 ECI1 PECR HADHA ACACA TNNC2 ACOT7 ANXA1 CASP3 ECHDC1 PHKG1 FABP3 ACOT11
